Gene lists read by software from the paper's tables and supplementary files (Rummagene). Names were converted to human gene symbols, whatever the organism studied; row order is not kept.

Genes (285): AANAT, ABCA3, ACTR3B, ACTR3C, ADGRL1, ADPRH, ADRB1, AFMID, AK8, AMDHD1, AMOT, ANG, ANK2, ARHGAP33, ARRB1, ART5, BATF3, BMP6, C10orf95, C17orf113, C1QTNF1, C2orf15, C2orf81, CABCOCO1, CACNB3, CADM2, CAMK2G, CAV3, CC2D2B, CCDC136, CCDC181, CCDC184, CCDC191, CCDC30, CCDC40, CCDC85A, CCSER1, CCT6B, CD82, CDH12, CDK20, CFAP90, CGB7, CHRM3, CHST2, CIART, CITED1, CLDND2, CNKSR2, CNR1, CNTN1, CNTN5, CPEB4, CPNE9, DACT1, DBNDD2, DCLRE1A, DEPDC4, DISC1, DNAJC25-GNG10, DTNB, EHD3, EMILIN2, ENOX1, ENTREP1, EPHX2, ERICH2, ESRRG, EXO5, EXPH5, FAM110A, FAM156A, FAM185A, FAM228B, FAM53A, FAM78B, FAM86B1, FAM90A1, FANCD2OS, FBXO15, FLRT2, FNDC11, FOXJ1, GALNT18, GALNTL6, GDF1, GJD3, GLI1, GLT8D2, GPM6A, GPR137C, H2AC16, H2AC20, H2BC26, H3C14, H3C15, H4C14, H4C15, HDAC5, HDAC9, HDHD3, HLA-F, HOXC6, HOXD8, HSPA6, HYKK, ICA1, IGSF11, IL12A, IL15RA, IL18R1, ISM1, KLF15, KLHL24, KNDC1, KSR1, L3MBTL3, LARGE1, LEF1, LOC102723996, LOXL3, LRFN5, LRRC8B, LTBP1, LYNX1, LYPD1, MAMSTR, MAPT, MBOAT1, MEIS3, MME, MUC1, MX1, MYB, NEIL1, NELL2, NINJ2, NOG, NPIPB9, NR4A1, NR4A3, NR5A2, NR6A1, NTNG2, NUDT7, NXNL2, OAZ3, OLFML2B, OSCP1, P2RY6, PAOX, PAX3, PCYOX1L, PDE4B, PDE5A, PIK3AP1, PIK3IP1, PLAG1, POU6F1, PPFIA3, PRR29, PRXL2B, PSCA, PTGER4, PTGES3L-AARSD1, PTHLH, PURG, PUS10, RALGPS1, RASA4B, REEP1, RGL1, RGS7, RGS9BP, RHOBTB1, RMDN2, RNF103-CHMP3, ROBO2, ROPN1L, RSPH9, RUNDC3B, RUNX1T1, SAMD11, SAMD13, SATL1, SCAND3, SCAPER, SCN8A, SEL1L3, SENP7, SETDB2, SGK3, SH2B2, SHF, SHOX2, SIGIRR, SIPA1L1, SLC10A7, SLC17A7, SLC22A23, SLC25A42, SLC6A8, SLITRK3, SMIM10L2B, SOCS2, SPATA6, SPTBN4, SRCIN1, SRGAP3, ST3GAL5, ST3GAL6, STARD8, SVOPL, SYBU, SYCE2, SYT12, SYT14, TATDN3, TBC1D3H, TCAF2, TFEB, TGFB3, TGFBR3, TGIF2-RAB5IF, THBS4, TIMP4, TMEM182, TMEM38A, TMEM40, TMOD1, TNFAIP3, TNFRSF11A, TRHDE, TRIM46, TSACC, TSHZ1, TSNAXIP1, TSPAN19, TTC23L, TTC6, URGCP-MRPS24, USP51, UVSSA, VASH1, VAX1, VDR, XKR9, XRRA1, ZDHHC23, ZFP1, ZFP30, ZFP37, ZMYND12, ZNF112, ZNF184, ZNF214, ZNF221, ZNF224, ZNF232, ZNF239, ZNF248, ZNF254, ZNF302, ZNF304, ZNF354A, ZNF37A, ZNF467, ZNF485, ZNF497, ZNF517, ZNF559-ZNF177, ZNF563, ZNF566, ZNF570, ZNF599, ZNF615, ZNF616, ZNF682, ZNF772, ZNF773, ZNF783, ZNF790, ZNF808, ZNF846, ZNF875
Column: ppat.1009670.s010.xlsx-S4_Table-Gene_Symbol
Caption: expressed genes showed either 2-fold up- (145) or down- (143) regulation (Fig 4C and **S4 Table**)  ChIP-Seq and RNA-Seq analyses identify KIKAT/LINC01061-regulated KDM4A-targeted genes.(XLSX)  Click here for additional data file

Genes (1164): AANAT, ABCA5, ABCB9, ABCG2, ABCG4, ABHD14A-ACY1, ABI3, ACAP1, ACBD4, ACHE, ACKR2, ACMSD, ACR, ACSBG1, ACSS3, ACTA1, ADAM22, ADAMTS7, ADGRF3, ADGRG3, ADGRL3, ADGRL4, ADHFE1, ADIG, ADIRF, ADORA1, ADPRH, AEBP1, AGAP4, AGBL2, AHI1, AIF1, AIFM3, AKAP3, AKNAD1, ALOXE3, ALPK3, ALPP, AMDHD1, AMOT, AMPD3, ANG, ANGPT1, ANGPTL2, ANKDD1A, ANKFN1, ANKRD53, ANKRD65, ANKRD9, ANXA10, APBB1, APBB3, APC, APC2, APOA2, APOBEC3G, APOBEC3H, APOD, APOLD1, AQP4, ARHGAP24, ARID3C, ARL13B, ARL17B, ARL6, ARL9, ARMH1, ARSI, ARTN, ASAH2B, ASB12, ASB16, ASPG, ASPRV1, ATAT1, ATP6V0D2, ATRNL1, AXIN2, B3GALT1, B3GAT2, B3GNT7, B3GNT8, B4GALNT1, BANK1, BATF2, BCAS3, BCL6B, BDKRB2, BEST4, BEX1, BFSP1, BGN, BHLHA9, BHMT, BIRC7, BMERB1, BMP3, BMP4, BMP6, BMP8B, BNIPL, BOLA2-SMG1P6, BRICD5, BST2, BTBD16, BTG4, C11orf52, C11orf65, C11orf91, C13orf46, C17orf107, C17orf113, C18orf54, C19orf38, C19orf73, C1QTNF12, C1QTNF9B, C1orf105, C1orf162, C1orf185, C20orf144, C20orf204, C22orf23, C2CD4A, C2CD4B, C2CD4C, C3orf18, C3orf62, C3orf80, C4A, C5AR1, C5orf63, C6orf141, C6orf163, C8orf34, C8orf44-SGK3, CABCOCO1, CACNG6, CADM2, CALCB, CAMK2N1, CAND2, CAPN3, CAPRIN2, CAPS2, CARD16, CARD18, CARF, CARMIL2, CATSPER3, CATSPERQ, CAV3, CBX7, CC2D2B, CCDC121, CCDC150, CCDC163, CCDC169, CCDC184, CCDC188, CCDC30, CCDC73, CCDC85A, CCIN, CCL14, CCL2, CCL23, CCM2L, CCNJL, CD160, CD1D, CD274, CD34, CD3D, CD79A, CD8A, CD93, CDH15, CDH24, CDH5, CDKL2, CDSN, CENPS-CORT, CEP295NL, CEP83, CERKL, CES4A, CFAP161, CFAP53, CFAP57, CFAP69, CFAP70, CGB1, CGB2, CGB3, CGREF1, CHADL, CHGB, CHRM3, CIDEB, CIMAP1B, CITED1, CKMT1B, CLDN6, CLDN7, CLDND2, CLEC14A, CLEC18B, CLEC18C, CLIC3, CLK2, CNBD1, CNFN, CNR1, CNTD1, CNTF, CNTN1, CNTN5, CNTN6, COL4A6, COL8A2, CORO6, CORT, CPA4, CPA6, CPEB1, CPEB4, CPSF4L, CPXCR1, CRYBA2, CRYBB1, CRYGS, CRYZL2P-SEC16B, CSDC2, CSF1R, CSF3, CSN3, CSNK2A3, CST6, CSTA, CT45A7, CTAGE15, CTF1, CYBB, CYP2D6, CYP2E1, CYP2J2, CYTH4, DAB2IP, DACT1, DACT3, DAND5, DCDC1, DCLRE1A, DCST1, DDC, DDR2, DEFB125, DENND1C, DENND2C, DEPP1, DEPTOR, DGAT2, DHDH, DIPK1B, DIPK2B, DIRAS3, DLGAP1, DLL4, DLX4, DNAAF3, DNAJC22, DNAJC25-GNG10, DNAJC28, DND1, DRC3, DRC9, DRP2, DSC3, DTNA, DUSP19, DUSP9, DYNC1I1, DYNLRB2, DYNLT4, EBLN2, ECM2, EDARADD, EDN1, EEF1AKMT1, EFCAB10, EFCAB11, EFCAB13, EFHC2, EFHD1, EGFL8, ELOVL3, EMILIN2, ENDOU, ENHO, ENOX1, EOGT, EPC1, EPCAM, EPHX2, EPM2A, EPN3, EPYC, ERCC6, ESAM, ESM1, ESRRG, ETV3L, EXD2, EXO5, EXPH5, FABP6, FAM110A, FAM131C, FAM161A, FAM184A, FAM209A, FAM227A, FAM227B, FAM229A, FAM24B, FAM25A, FAM25G, FAM3D, FAM43A, FAM47E-STBD1, FAM78B, FAM90A1, FANCD2OS, FAR2, FBXL13, FBXL22, FBXO24, FBXW10B, FCAMR, FCER1G, FDXACB1, FES, FEZ1, FEZF1, FGF11, FGF18, FGF20, FGF21, FGFR3, FGG, FGGY, FLACC1, FLT3LG, FMO5, FNDC11, FNDC5, FOXA2, FOXD4, FOXH1, FOXI3, FOXJ1, FOXO3B, FOXO6, FOXP1, FPGT-TNNI3K, FRMD4B, FSBP, FSIP1, FUT1, FYN, GAGE2B, GALNT16, GALNTL6, GAREM1, GARNL3, GAS2, GAST, GATA2, GCM1, GCNT1, GDF1, GDNF, GDPD3, GFOD1, GGN, GIMAP1-GIMAP5, GIMAP2, GIMAP4, GIMAP7, GIMAP8, GIP, GIPR, GJA4, GJB1, GJB2, GJD3, GKAP1, GLI1, GLS2, GLT8D2, GMFG, GMNC, GMPR, GNA14, GNB3, GNRH1, GOLGA7, GPC2, GPER1, GPM6A, GPR132, GPR15LG, GPR35, GPR4, GPR68, GPRASP1, GPRASP2, GPRC5D, GRAMD1C, GRHL3, GRIFIN, GRIK2, GRIN2C, GRIN3B, GRK1, GRK4, GSDMB, GYS2, H1-3, H1-5, H1-6, H2AB1, H2AB3, H2AC12, H2AC14, H2AC15, H2AC20, H2AC21, H2AC4, H2AJ, H2BC12L, H2BC13, H2BC15, H2BC17, H2BC26, H2BC9, H3C1, H3C12, H3C14, H3C15, H3C6, H4C12, H4C16, HAVCR2, HBE1, HCLS1, HCST, HDAC5, HDX, HELB, HELLS, HESX1, HEXIM2, HGFAC, HHIP, HHIPL2, HID1, HIPK4, HLA-DPA1, HLA-G, HLF, HOATZ, HOPX, HOXA6, HOXC6, HOXD12, HOXD8, HPCA, HPGD, HR, HS3ST5, HSD11B1L, HSD11B2, HSD17B6, HSF4, HSPA6, HSPB3, HSPB6, HTR1D, HTRA3, HTRA4, HVCN1, HYAL3, HYCC2, HYKK, ICA1, ICAM2, IFITM1, IFNB1, IFNE, IFNLR1, IFTAP, IGSF11, IKZF2, IL18BP, IL1B, IL22RA1, INHA, INKA1, IP6K3, IQCH, IQCN, ISG20, ISM1, ITGA7, ITGB1BP2, ITK, IZUMO4, KCNAB3, KCNC4, KCNIP2, KCNK2, KCNMA1, KCNMB3, KCTD19, KIF17, KIF21B, KIF4B, KIF5C, KLF13, KLHDC1, KLHDC7B, KLHDC8B, KLHL30, KLHL31, KLHL41, KLRC1, KLRF2, KLRK1, KPNA7, KRABD4, KREMEN2, KRIT1, KRT17, KRT25, KRT27, KRT33A, KRT79, KRT83, KRTAP1-1, KRTAP10-12, KRTAP5-9, KYNU, L3MBTL3, LACC1, LAMA4, LAPTM5, LARGE1, LAT2, LBHD1, LBHD2, LCA5L, LCN15, LDHD, LENEP, LGALS2, LHX2, LIG4, LIPT1, LIX1, LMO1, LMO2, LPAR4, LPAR5, LPAR6, LRAT, LRFN4, LRFN5, LRIG1, LRIG3, LRP2BP, LRP8, LRRC17, LRRC32, LRRC37A3, LRRC39, LRRC49, LRRC70, LRRC73, LSMEM1, LTB4R2, LTBP1, LURAP1, LY6D, LYL1, LYSMD2, LYSMD4, MAFA, MAGEB2, MAGEB6, MAGIX, MALL, MAMDC2, MAMSTR, MAP3K12, MAP3K7CL, MATN4, MBD4, MBL2, MBOAT4, MCF2L2, MECOM, MECR, MEIOB, MEIS3, MESP2, MEST, METTL21A, METTL5, MFAP2, MFNG, MGARP, MGP, MICU3, MINDY1, MIS12, MISO1, MMP25, MMRN1, MMRN2, MNX1, MORC1, MRAP2, MSANTD2, MTERF2, MTHFSD, MUC20, MUSTN1, MX1, MYB, MYCT1, MYEOV, MYH3, MYL1, MYL11, MYL2, MYL3, MYL4, MYO18A, MYO1D, N4BP2L1, NACA2, NCCRP1, NCOA7, NDRG2, NDUFAF6, NECTIN1, NECTIN4, NEDD8-MDP1, NELL2, NES, NHERF2, NINJ2, NIPAL4, NKAIN2, NKD2, NKX2-2, NLGN1, NLRP1, NMBR, NOG, NOL3, NOTCH2NLC, NOX4, NOXA1, NPAS3, NPFF, NPIPA8, NPIPB2, NPIPB9, NPPA, NPPB, NPPC, NPTX1, NPW, NPY4R2, NR4A1, NR4A3, NRN1, NRN1L, NTM, NUDT13, NUDT4, NUDT4B, NXNL2, NYAP1, NYNRIN, ODF2L, OGDHL, OLAH, OR2B6, OR4C3, OSGEPL1, OTOS, PABPC4L, PALM, PALMD, PAQR6, PARP11, PATL2, PBX4, PCDH1, PCDH11X, PCDHB10, PCDHB13, PCDHGA1, PCDHGA4, PCDHGA5, PCDHGA7, PCDHGB1, PCDHGB6, PCM1, PCP2, PDE11A, PDE1A, PDE3B, PDGFRB, PDGFRL, PDK3, PDLIM3, PDLIM4, PDZRN4, PECAM1, PER3, PGAM2, PGCKA1, PGF, PHACTR2, PHF7, PHOSPHO1, PHYHIPL, PI3, PIANP, PIH1D2, PINLYP, PIPOX, PITX3, PJVK, PLA2G4B, PLA2G4C, PLA2G6, PLAAT1, PLAAT2, PLAC8L1, PLAG1, PLCD1, PLCH1, PLEKHG5, PLIN5, PLPP7, PLPPR4, PMCH, PMEL, PMFBP1, PNLDC1, PNMA6A, POC1B-GALNT4, POSTN, PPFIBP2, PPP1R27, PPP1R36, PRAP1, PRDX2, PRH1-TAS2R14, PRICKLE4, PROCA1, PRODH2, PROM2, PRR5-ARHGAP8, PRR5L, PRRG2, PRRT1B, PRRT2, PRSS27, PRSS35, PRSS8, PSMC3IP, PSORS1C2, PTCH1, PTGDR2, PTGES3L-AARSD1, PTH1R, PTPRC, PTPRN, PTPRU, PUS10, RAB39B, RAB40A, RAB40AL, RABGEF1, RAD9B, RAG1, RAMP2, RAPGEF2, RAPGEFL1, RASA4, RASA4B, RASAL1, RASGEF1B, RASL11A, RASSF2, RASSF5, RASSF9, RBMXL2, RCAN1, RCBTB2, RCN3, RDH5, REEP1, REL, RELL2, REM2, RETREG1, RGL1, RGPD1, RGPD2, RGS7, RHBDL1, RHEBL1, RHOD, RHOJ, RIBC1, RIIAD1, RIPPLY1, RMI1, RNASE1, RNF103-CHMP3, RNF146, RNF182, RNF224, RNF227, RNF24, RNF39, RORB, RPL17-C18orf32, RRH, RRM2, RSPH14, RTL3, RUMY4, RUNDC3A, RUNDC3B, RUNX1T1, S100A14, S100P, S1PR4, S1PR5, SAMD3, SAMD4A, SAMHD1, SAP130, SAP25, SBK1, SCEL, SCGB1A1, SCN3A, SDS, SEC14L6, SELENBP1, SEMA3B, SEMA4A, SENP7, SEPTIN3, SERPINA1, SERPINA6, SERPINF1, SESN3, SETD9, SETSIP, SFR1, SFTPD, SGCG, SH2B2, SH2D3C, SHBG, SHF, SHOX2, SIRT4, SLAIN1, SLC10A5, SLC10A6, SLC10A7, SLC12A3, SLC15A3, SLC22A17, SLC22A23, SLC24A5, SLC25A42, SLC2A5, SLC34A1, SLC35D4, SLC43A1, SLC49A3, SLC4A5, SLC5A10, SLC6A13, SLC7A2, SLCO1B1, SLFN11, SLFN12L, SLITRK3, SLITRK4, SLMAP, SLN, SMAD9, SMIM1, SMIM26, SMPDL3B, SNAI3, SOCS1, SOCS4, SORBS1, SORBS2, SOWAHB, SOX15, SOX18, SOX7, SP140, SPAG8, SPANXA2, SPANXB1, SPANXC, SPANXD, SPANXN5, SPATA12, SPATA20, SPATA45, SPATS2, SPDYA, SPMAP1, SPMAP2L, SPMIP1, SPON2, SPP2, SPRY3, SRCIN1, SRRM5, SRSF5, SSPN, SSUH2, ST14, ST3GAL5, ST6GAL1, ST6GALNAC5, STAB1, STEAP1, STEAP2, STK33, STOML1, SUCNR1, SUGCT, SULT2B1, SWI5, SYCE2, SYNE4, SYT12, SYT15, SYT16, SYT5, SYTL1, SYTL5, TAAR6, TAAR8, TAL2, TAMALIN, TAMM41, TAS2R10, TAS2R14, TAS2R19, TAS2R3, TAS2R31, TAS2R4, TAS2R46, TAS2R5, TATDN3, TBC1D32, TBC1D3B, TBX4, TCEA3, TCEANC, TCF21, TCF7, TEKT4, TEKTIP1, TENM2, TENT5B, TFEB, TGFBR3, THEMIS2, TIMP4, TIRAP, TLCD5, TLDC2, TLE2, TM6SF1, TMC7, TMEM130, TMEM151A, TMEM171, TMEM218, TMEM232, TMEM239, TMEM253, TMEM255A, TMEM31, TMEM40, TMEM52, TMEM88, TMEM89, TMEM91, TMEM98, TMOD1, TMOD4, TMPRSS7, TMSB15A, TNF, TNFRSF10C, TNFRSF13C, TNFRSF1B, TNFRSF9, TNFSF13B, TNNT1, TOMM20L, TOP3B, TOP6BL, TOR2A, TPTEP2-CSNK1E, TRAF1, TRAPPC2, TRHDE, TRIM36, TRIM39-RPP21, TRIM52, TRIM69, TRIM7, TRIM74, TROAP, TRPM7, TRPV1, TSC2, TTC23L, TTC39B, TTC6, TTC9B, TTLL10, TXK, UBD, UCN, UCP1, UGT1A7, ULK2, UPB1, UPK1A, UQCRHL, USHBP1, UTP14C, VAX1, VAX2, VEPH1, VEZT, VGLL2, VIT, VMO1, VN1R1, VN1R2, VWDE, VWF, WAS, WDR20, WDR38, WDR89, WFDC3, WNT5B, XAGE3, XRRA1, YIPF7, YPEL1, ZBTB21, ZBTB3, ZBTB35, ZBTB37, ZBTB48, ZCWPW2, ZFP30, ZFP62, ZGLP1, ZKSCAN3, ZMAT1, ZMAT5, ZMYND12, ZNF112, ZNF140, ZNF155, ZNF160, ZNF169, ZNF17, ZNF180, ZNF181, ZNF184, ZNF195, ZNF202, ZNF214, ZNF221, ZNF224, ZNF239, ZNF25, ZNF311, ZNF320, ZNF331, ZNF333, ZNF345, ZNF354A, ZNF385C, ZNF396, ZNF404, ZNF417, ZNF429, ZNF431, ZNF438, ZNF442, ZNF461, ZNF48, ZNF483, ZNF484, ZNF518A, ZNF546, ZNF548, ZNF583, ZNF606, ZNF613, ZNF615, ZNF619, ZNF620, ZNF658, ZNF674, ZNF679, ZNF682, ZNF688, ZNF738, ZNF765-ZNF761, ZNF790, ZNF805, ZNF808, ZNF839, ZNF850, ZNF880, ZP3, ZPLD1, ZSCAN22, ZSCAN26, ZSCAN30, ZSCAN5A, ZSCAN9
Column: ppat.1009670.s008.xlsx-S2_Table-Gene_Symbol
Caption: compared, approximately 1000 genes were regulated (≥ 2-fold change) by transient KIKAT/LINC01061 overexpression (9%) (**S2 Table**)  Differential expressed genes in transient KIKAT/LINC01061 overexpression cells.(XLSX)  Click here for additional data file

Genes (1056): A1BG, AANAT, ABCA3, ABCB9, ABCC10, ABHD12B, ABHD14A-ACY1, ABLIM3, ACBD4, ACE2, ACR, ACSM3, ACTG2, ACTL8, ACTR3B, ACTR3C, ADAM21, ADAMTSL5, ADGRA2, ADGRF3, ADGRL1, ADIRF, ADPRH, ADPRHL1, ADRA1B, ADRB1, ADTRP, AFMID, AGXT2, AIFM3, AK8, AKAP3, AKR1D1, AKR7A3, AKR7L, ALPP, AMDHD1, AMOT, AMPD3, ANG, ANGPT1, ANGPTL6, ANGPTL7, ANK2, ANKDD1A, ANKRD34A, ANKRD61, ANKRD7, ANO9, ANXA10, ANXA8, ANXA8L1, ANXA9, AP4M1, APC, APOBEC3D, APOBEC3G, APOBR, APOL3, AQP4, ARAP3, ARHGAP24, ARHGAP33, ARHGEF38, ARHGEF9, ARL14, ARL14EPL, ARMH1, ARNT2, ARPC4-TTLL3, ARRB1, ART5, ARTN, ASB12, ASIP, ATF7IP2, ATP5MF-PTCD1, ATP6V1G2, B3GNT7, BATF3, BBS9, BCAS1, BCO1, BCO2, BEST4, BGLAP, BHMT, BMERB1, BMP3, BMP6, BNIPL, BOLA2-SMG1P6, BST1, BST2, BTN3A2, C10orf95, C11orf96, C14orf93, C17orf113, C19orf12, C19orf38, C1QTNF1, C1QTNF9B, C1orf116, C1orf162, C20orf144, C2orf15, C2orf81, C2orf92, C3orf18, C5AR1, C8orf44-SGK3, C8orf58, C9orf43, CABCOCO1, CACNB3, CADM2, CALHM6, CALML4, CAMK2G, CAPS2, CAPSL, CARD16, CARD6, CARF, CARMIL2, CASTOR1, CATSPERQ, CAV3, CC2D2B, CCDC106, CCDC120, CCDC125, CCDC136, CCDC163, CCDC180, CCDC181, CCDC184, CCDC191, CCDC192, CCDC30, CCDC40, CCDC66, CCDC78, CCDC85A, CCER2, CCIN, CCL20, CCSER1, CCT6B, CD14, CD160, CD177, CD27, CD82, CDC42EP5, CDH10, CDH12, CDH15, CDK20, CDK3, CDKL2, CDKN1C, CEL, CEP295NL, CFAP161, CFAP221, CFAP47, CFAP53, CFAP70, CFAP73, CFAP90, CFI, CGB1, CGB3, CGB7, CH25H, CHCT1, CHGB, CHRM3, CHST2, CIART, CIMAP1D, CITED1, CLCN5, CLDN4, CLDN6, CLDN9, CLDND2, CLEC18A, CLEC2D, CLEC4A, CLHC1, CMTM2, CMYA5, CNFN, CNKSR2, CNR1, CNTN1, CNTN5, CNTN6, CNTNAP3B, COL11A2, COL4A6, COL9A3, CORT, CPA4, CPEB1, CPEB4, CPNE9, CPSF4L, CRIP1, CRYAB, CRYBA2, CRYBG1, CSF2RA, CSNK2A3, CST6, CTAG1B, CTAG2, CTAGE15, CTAGE9, CXCL6, CYB5D2, CYGB, CYP2C8, CYP2C9, CYP2D6, CYP3A5, CYP4F11, DAB2IP, DACT1, DACT3, DBNDD2, DBP, DCDC1, DCLRE1A, DCST1, DDR2, DENND2A, DEPDC4, DERL3, DHRS2, DIPK1B, DISC1, DLL3, DMBX1, DMPK, DNAJC25-GNG10, DNAJC28, DND1, DOK3, DPH7, DRC12, DRC3, DRD4, DRP2, DSC3, DTNB, DUSP19, DYNLT4, DZANK1, EDNRA, EFCAB12, EFHD1, EGFL8, EHD3, EIF1AY, ELANE, ELMOD3, ELOVL4, EMILIN2, ENOX1, ENTREP1, EPHB1, EPHX2, EPN3, ERICH2, ESAM, ESRP2, ESRRG, ETV3L, EXO5, EXOG, EXPH5, FAAH2, FAM110A, FAM131C, FAM133A, FAM135A, FAM156A, FAM162B, FAM167B, FAM174B, FAM185A, FAM209A, FAM209B, FAM222B, FAM227B, FAM228B, FAM241B, FAM25A, FAM25G, FAM53A, FAM78B, FAM86B1, FAM90A1, FANCD2OS, FASLG, FAXDC2, FBXO15, FBXO24, FCAMR, FCRLB, FDXACB1, FES, FGF11, FGF18, FGF20, FKBP5, FLRT2, FLT3LG, FNDC11, FNDC5, FOXA2, FOXC2, FOXD4, FOXD4L3, FOXJ1, FOXL1, FREY1, FRZB, FSBP, FSD1, FSIP1, FZD9, GAL3ST1, GALNT18, GALNTL6, GBP3, GCNT2, GDF1, GEM, GET1-SH3BGR, GFPT2, GGN, GIP, GJB1, GJC2, GJD3, GLI1, GLT8D2, GNAT2, GNG3, GNG7, GOLGA6L10, GOLGA8O, GOLGA8R, GOLGA8T, GOLT1A, GPANK1, GPC2, GPC3, GPM6A, GPR137C, GPR143, GPR15LG, GPR85, GPR87, GPRASP1, GPRASP2, GPRASP3, GPSM3, GRAMD1C, GRIK2, GRIN3B, GSTT2B, H1-4, H2AB1, H2AB2, H2AB3, H2AC12, H2AC16, H2AC17, H2AC20, H2AC4, H2AC7, H2BC17, H2BC26, H2BC9, H3-5, H3C1, H3C10, H3C12, H3C14, H3C15, H3C6, H3C7, H4C14, H4C15, H4C16, H4C2, H4C4, H4C5, H4C9, HCAR2, HCAR3, HCLS1, HDAC5, HDAC9, HDHD3, HECW1, HELB, HEMK1, HESX1, HIC1, HIPK4, HLA-F, HNF1A, HNRNPCL4, HOPX, HOXA6, HOXC6, HOXD12, HOXD8, HPCA, HSD17B14, HSPA6, HSPB2, HSPB6, HSPB9, HTD2, HTR1D, HUS1B, HVCN1, HYKK, ICA1, IFI16, IFI27, IFNE, IGFL1, IGSF11, IKZF2, IKZF4, IL12A, IL15RA, IL17C, IL18R1, IL34, IL7R, INHA, INKA1, INPP5D, IP6K3, IRAK4, ISM1, ITGA2B, JCHAIN, KANSL1L, KASH5, KATNAL2, KCNE2, KCNIP2, KIAA0586, KLF15, KLF7, KLHDC8B, KLHL24, KLHL30, KLHL38, KLRC3, KLRC4, KLRK1, KMO, KNDC1, KRABD4, KREMEN2, KRT17, KRT25, KRT83, KRTAP5-7, KSR1, L3MBTL3, LARGE1, LAT2, LBHD2, LBX2, LCTL, LDHAL6B, LDLRAD2, LEAP2, LEF1, LETMD1, LGALS4, LGI3, LHB, LHFPL5, LIAT1, LIN28B, LIPG, LIX1, LMNTD1, LMO3, LOC102723996, LOC102724197, LOXL3, LRAT, LRFN5, LRRC17, LRRC39, LRRC56, LRRC70, LRRC8B, LSMEM1, LTBP1, LTC4S, LY6G5C, LYNX1, LYPD1, LYZ, MAGEB6, MAMDC2, MAMSTR, MAP2, MAPK10, MAPT, MASP2, MBOAT1, MBOAT4, MCF2L, MEF2C, MEIG1, MEIOB, MEIS3, MESP2, MGARP, MGAT4C, MIB2, MICU3, MIEF2, MINAR2, MIP, MLPH, MME, MMP13, MMP19, MNX1, MSH5, MSMP, MUC1, MUC20, MUCL3, MUSTN1, MX1, MYB, MYCL, MYEOV, MYL1, MYL4, MYOM2, NCCRP1, NDRG2, NECTIN4, NEDD8-MDP1, NEIL1, NELL2, NEURL3, NGEF, NID2, NINJ2, NIPAL4, NKAIN4, NMNAT3, NOG, NOS3, NPB, NPDC1, NPIPA2, NPIPA3, NPIPB2, NPIPB9, NPY4R, NPY4R2, NR4A1, NR4A2, NR4A3, NR5A2, NR6A1, NSG1, NTM, NTN3, NTNG2, NUDT13, NUDT7, NXNL2, OAZ3, ODAPH, ODF2L, OGDHL, OLFML2B, OPLAH, OR11H1, OR2D2, OR2T8, OR52H1, OSCP1, OVGP1, OVOL3, P2RY6, P4HTM, PABPC3, PABPC5, PAGE2B, PALM, PAOX, PATE2, PATL2, PAX3, PCDH17, PCDH18, PCDHA4, PCDHB14, PCDHB16, PCDHGA1, PCDHGA5, PCDHGA7, PCDHGB6, PCK1, PCP4L1, PCSK1N, PCYOX1L, PDE11A, PDE1A, PDE4B, PDE4D, PDE5A, PDE6A, PDE6B, PDGFRL, PDZD4, PFKFB1, PHF21B, PHOSPHO1, PHOSPHO2, PHYHIPL, PIGR, PIK3AP1, PIK3IP1, PIPOX, PKD1L2, PLA2G4C, PLA2G6, PLAC1, PLAG1, PLCD4, PLEKHA4, PLEKHG5, PLEKHN1, PLIN5, PMCH, PMEL, POLI, POTEE, POU5F1, POU6F1, PPFIA3, PPIAL4G, PPL, PPM1M, PRDM1, PRDM9, PRDX2, PROB1, PROC, PRODH2, PRR16, PRR29, PRR35, PRRG2, PRRT1, PRRT2, PRSS16, PRSS27, PRXL2B, PSCA, PSORS1C1, PTAFR, PTGER4, PTGES3L-AARSD1, PTH1R, PTHLH, PTK6, PTPN20, PTPRN, PTPRR, PURG, PUS10, PVRIG, RAB31, RAB33A, RAB40A, RABL2B, RAD21L1, RAD51B, RAD9B, RAG1, RALGPS1, RAP1GAP, RARS2, RASA4B, RASGEF1B, RASGRF1, RASL10A, RBAK-RBAKDN, RBMXL2, RCN3, RDM1, REC8, REELD1, REEP1, REM2, RENBP, RFPL4A, RFPL4B, RGL1, RGPD1, RGS1, RGS7, RGS9BP, RHBDL3, RHOBTB1, RHOD, RHOV, RIBC1, RIMBP3B, RIMS3, RIPPLY1, RMDN2, RND2, RNF103-CHMP3, RNF208, RNFT2, ROBO2, ROPN1L, RRH, RSPH9, RTL1, RTL3, RTL5, RTL9, RTN4RL2, RTP4, RUNDC3B, RUNX1T1, S100A14, SAA2-SAA4, SAMD11, SAMD13, SAMD3, SAMD9, SATL1, SBK3, SCAND3, SCAPER, SCEL, SCG2, SCG5, SCN1B, SCN3A, SCN8A, SCN9A, SCT, SDCBP2, SDK2, SEL1L3, SEMA3B, SEMA3G, SENP7, SENP8, SEPTIN1, SEPTIN5, SERPINB8, SERPINF2, SETDB2, SGK3, SH2B2, SH3BGR, SH3TC1, SHF, SHOC1, SHOX2, SIGIRR, SIGLEC15, SIPA1L1, SIRT4, SIRT5, SLA2, SLC10A6, SLC10A7, SLC17A7, SLC22A1, SLC22A23, SLC24A5, SLC25A42, SLC25A45, SLC26A7, SLC27A6, SLC34A1, SLC35F4, SLC38A11, SLC44A4, SLC47A2, SLC51B, SLC6A8, SLC7A13, SLC9A9, SLCO1B1, SLFN12L, SLITRK3, SLPI, SMIM10L2B, SMIM11, SMIM24, SNAI3, SOCS2, SORBS2, SOST, SOSTDC1, SOWAHB, SPACDR, SPANXC, SPATA12, SPATA24, SPATA25, SPATA45, SPATA6, SPATA7, SPATA9, SPDYA, SPIN2A, SPMAP2L, SPMIP1, SPMIP5, SPON2, SPRY3, SPTBN4, SRCIN1, SRGAP3, SRRM5, ST3GAL5, ST3GAL6, ST6GALNAC5, STARD8, STEAP2, STK31, STPG4, STRIT1, SULT1A3, SULT1A4, SUMO4, SUN3, SVOPL, SYBU, SYCE2, SYNGR1, SYNJ2BP-COX16, SYNPO2, SYNPO2L, SYT12, SYT14, SYTL1, TAAR9, TAFA1, TAMALIN, TAS2R4, TAS2R43, TAS2R46, TATDN3, TBC1D3H, TBX20, TBX4, TBXA2R, TCAF2, TCEA3, TCEANC, TCF21, TCF7, TEAD2, TEKT4, TENM1, TENM2, TENT5B, TFEB, TFF2, TGFB3, TGFBR3, TGIF2-RAB5IF, THBS4, TIMP4, TIPE3, TJAP1, TLE2, TMCC3, TMED6, TMEM116, TMEM156, TMEM182, TMEM191B, TMEM239, TMEM37, TMEM38A, TMEM40, TMEM52, TMEM59L, TMEM89, TMEM8B, TMEM91, TMOD1, TMOD4, TMPRSS7, TNF, TNFAIP3, TNFRSF11A, TNFRSF13C, TNFRSF14, TNFRSF25, TNFRSF6B, TNFSF10, TNFSF12, TNFSF12-TNFSF13, TNNC2, TNNT1, TOGARAM2, TOMM20L, TOR2A, TPH1, TPPP3, TPTEP2-CSNK1E, TRAF1, TRANK1, TRAPPC13, TREX2, TRHDE, TRIM39, TRIM39-RPP21, TRIM46, TRIM6-TRIM34, TRIM7, TRIM74, TRIML2, TRPC7, TRPV1, TRPV4, TSACC, TSHZ1, TSNAXIP1, TSPAN15, TSPAN19, TSPAN7, TTC23L, TTC6, TUBB1, TUBB4A, TXNRD3, U2AF1L4, UBAP1L, UBD, UBE2L5, UCN, UCP1, UGT2B10, UPB1, UPK2, UQCRHL, URGCP-MRPS24, USP51, UVSSA, VASH1, VAX1, VDR, VEGFD, VEPH1, VGLL2, VIT, VMO1, VN1R2, VPREB3, VPS37D, VWA7, VWCE, WDPCP, WDR38, WFIKKN1, WNT10B, WNT11, XAGE3, XKR9, XRRA1, YIPF7, ZBED8, ZC2HC1C, ZDHHC15, ZDHHC23, ZFP1, ZFP30, ZFP37, ZFX, ZG16B, ZKSCAN3, ZMYND12, ZNF112, ZNF160, ZNF184, ZNF189, ZNF214, ZNF221, ZNF224, ZNF232, ZNF239, ZNF248, ZNF254, ZNF3, ZNF302, ZNF304, ZNF311, ZNF337, ZNF345, ZNF354A, ZNF37A, ZNF467, ZNF485, ZNF487, ZNF497, ZNF517, ZNF546, ZNF559-ZNF177, ZNF563, ZNF565, ZNF566, ZNF570, ZNF599, ZNF615, ZNF616, ZNF620, ZNF625, ZNF682, ZNF772, ZNF773, ZNF783, ZNF790, ZNF808, ZNF846, ZNF875, ZP3, ZSCAN21, ZSCAN30
Column: ppat.1009670.s009.xlsx-S3_Table-Gene_Symbol
Caption: by transient KIKAT/LINC01061 overexpression (9%) (S2 Table) and in the SLK-KIKAT/LINC01061 cell line (8.2%) (**S3 Table**)  Differential expressed genes in KIKAT/LINC01061 stable overexpression cell line.(XLSX)  Click here for additional data file

Paper: PMC8219169
